Paper: PMC6430693
Source: Rummagene, which extracts columns of genes from supplementary tables. Genes are given as human symbols even where the study used another organism, and not in the table's order.

Column: nihms-1506377.nxml--Gene
Caption: Several reductions in gene expression were also identified in invasive retinoblastomas (**Table 2**)  Genes downregulated in invasive compared to non-invasive retinoblastomas; Fold Change (FC = INV/NON INV) < 0.5; Log2 FC < −1; probability of differential expression > 0.7Non InvasiveCRABP1GFAPNGFRDACT2SLNCLRN1ABLIM3SOX8USH1COAFVSX2MOXD1TFHKDC1PRPHWIF1OR4F17CRYMRHOLOC644172CDC42EP1SAGCOL22A1NDPITGB4IGJELK2APIGLL5CLUGNAT1NFIXCPA6OLR1CRYAATRDNGPX6TBX5TBX3CYP4F11MAOBTMX2-CTNND1LIX1MYZAPMIR31HGFGFRL1C3ABCC3GABRR3CHRNA9PAPPA2PSD4DKK3LOC645434PKP1KIAA0125HLA-DRB6BOCSYNPRNPY1RTLL2LOC101929555C4BGOLGA8MNAV2LEFTY2FCGR2CSERPING1SLC24A3CFBLTBRPTPRQHEPN1ARHGEF37ESPNRGL3SIGLEC1CHI3L1FAM69CRRHLEPREL1GPR37NOTCH1COL23A1VAV1PTGDSKIAA1217PAX6FAM189A2PPP1R1BRLBP1G6PC2DDX11L1PLXNB3GSTM5CYP21A1PCOL4A5AGTMYL9ADAMTS19KLKB1CLIC5TICAM2B3GAT1LRP10LOC100126784NPVFUNC5BFGF13USTCYP2J2MGARPLINC01002FAM43AFOXP2NXF2NXF2BAKR1C2HERC2P3ACTA2ADPGK-AS1
Genes (106): PAPPA2, MAOB, COL4A5, CLIC5, JCHAIN, FGF13, AKR1C2, LRP10, LTBR, NAV2, GABRR3, ITGB4, ESPN, NPY1R, TBX3, OR4F17, C3, FAM43A, SERPING1, DKK3, SAG, WIF1, PLXNB3, MYZAP, NXF2B, COL22A1, MGARP, ABCC3, CLRN1, USH1C, OLR1, LIX1, VSX2, CFB, PPP1R1B, P3H2, C4B, GFAP, ACTA2, MOXD1, GPX6, FOXP2, CHI3L1, SIGLEC1, PTGDS, VAV1, FGFRL1, CLU, CRYAA, RGL3, KLKB1, DACT2, COL23A1, KIAA1217, TF, CYP4F11, SLN, CYP2J2, ARHGEF37, PRPH, CHRNA9, GSTM5, NOTCH1, NDP, TRDN, BOC, NPVF, TLL2, HEPN1, UST, RHO, AGT, GNAT1, UNC5B, PAX6, ABLIM3, LEFTY2, ENTREP1, CRYM, MYL9, DIPK1C, OAF, PTPRQ, SOX8, SYNPR, NFIX, GPR37, CDC42EP1, SLC24A3, PKP1, HKDC1, CPA6, GOLGA8M, PSD4, RRH, TICAM2, NXF2, ADAMTS19, NGFR, IGLL5, B3GAT1, FCGR2C, TBX5, RLBP1, G6PC2, CRABP1
